Paper: PMC8717455
Gene lists read by software from the paper's tables and supplementary files (Rummagene). Names were converted to human gene symbols, whatever the organism studied; row order is not kept.

Column: main.nxml--Memory_CD4_T_cells
Caption: IFN/STAT1 regulated genes including Interferon alpha, IFNG, IFNL1, IFNA2, PRL, Interferon alpha, and STAT1 (**Table 1**)  Top 20 IPA-predicted activated upstream regulators in memory CD4 and CD8 T cells from HC and PLWH stimulated in vitro with IL-27Upstream regulatorSTAT1Interferon alphaIFNGIFNL1IFNA2NONORC3H1PRLMAPK1Irgm1IRF3IfnarIRGMTLR9TLR4STAT3TRIM24TCRIRF7RNY3
Genes (17): IFNA2, IFNG, IFNL1, IL1RN, IRF3, IRGM, MAPK1, NONO, PNPT1, PRL, RC3H1, STAT1, STAT3, TCN1, TLR3, TLR9, TRIM24

Column: main.nxml--Unnamed_3
Genes (15): CNOT7, IFNA2, IFNG, IFNL1, IL1RN, IRF3, IRGM, MAPK1, NONO, PNPT1, PRL, RC3H1, STAT1, STAT3, TRIM24

Column: main.nxml--Unnamed_6
Genes (16): IFNA2, IFNB1, IFNG, IFNL1, IRF3, IRF7, IRGM, MAPK1, NONO, PRL, RC3H1, STAT1, STAT3, TLR3, TLR9, TRIM24

Column: main.nxml--Unnamed_9
Genes (15): IFNA2, IFNG, IFNL1, IRF3, IRF7, IRGM, MAPK1, NONO, PRL, RC3H1, STAT1, STAT3, TLR4, TLR9, TRIM24

Column: mmc2.xlsx-Sheet1-Naïve_CD4_T_cells; mmc2.xlsx-Sheet1-Unnamed_3; mmc2.xlsx-Sheet1-Unnamed_6; mmc2.xlsx-Sheet1-Unnamed_9
Caption: the relative contribution of these transcription factors in human T cells (Figure 2C and **Tables S5**)  Table S5. Target genes predicted by IPA with STAT1 as upstream regulator in T cell subsets in vitro stimulated with IFNα, IL-6 and IL-27, related to Figure 2Lists of differentially expressed gene (DEGs) induced by IFNα, IL-6, and IL-27 stimulation selected by | log2(FC) | > 1 compared with unstimulated condition and Adjusted p-value < 0. 05 were used as input in the upstream regulator analysis (IPA). DEGs predicted by IPA to be regulated via STAT1 activityare listed
Genes (96): APOBEC3B, APOL6, AXL, BCL6, BST2, CASP1, CASP4, CCL4, CD274, CDK2, CDKN1A, CEACAM1, CMPK2, CSF2, CX3CR1, CXCL10, CXCR3, DDX60, EIF2AK2, EPSTI1, FAS, FGL2, GATA3, GBP1, GBP2, GBP3, GBP4, GBP5, GBP6, GLS, HAPLN3, HERC6, ICAM1, IFI16, IFI27, IFI30, IFI35, IFI44, IFI44L, IFI6, IFIH1, IFIT1, IFIT1B, IFIT2, IFIT3, IFITM1, IFNG, IL12RB2, IL21, IL23A, IRF1, IRF2, IRF7, IRF8, IRF9, ISG15, JUN, LY96, MX1, MYC, NEURL3, OAS1, OAS2, OAS3, OASL, PARP9, PIM1, PLSCR1, PRF1, PSMB8, PSMB9, RNF213, RORC, RSAD2, RTP4, SAMD9L, SAMHD1, SLAMF8, SLFN12L, SLFN5, SMAD7, SOCS1, SOCS3, SP110, SREBF1, STAT1, STAT2, STAT3, TAP1, TBX21, TLR3, TNFSF10, TRAFD1, TRIM21, XAF1, ZBP1

Column: mmc3.xlsx-Sheet1-Naïve_CD4_T_cells; mmc3.xlsx-Sheet1-Unnamed_3; mmc3.xlsx-Sheet1-Unnamed_6; mmc3.xlsx-Sheet1-Unnamed_9
Caption: of these transcription factors in human T cells (Figure 2C and Tables S5 and **S6**)  Table S6. Target genes predicted by IPA with STAT3 upstream regulator in T cell subsets in vitro stimulated with IFNα, IL-6 and IL-27, related to Figure 2Lists of differentially expressed genes (DEGs) induced by IFNα, IL-6, and IL-27 stimulation selected by | log2(FC) | >1 and adjusted p-value < 0. 05 was used as input in the upstream regulator analysis (IPA). DEGs predicted by IPA to be regulated via STAT3 activity are listed
Genes (107): ACTA2, AKT1, AREG, BATF, BCL2, BCL3, BCL6, CASP1, CASP4, CASP7, CCL4, CCNE1, CD274, CD40LG, CDKN1A, CEACAM1, CEBPB, CMPK2, CSF2, CXCL10, CXCR3, DDIT3, DLL1, DPP4, DUSP5, DVL3, EIF2AK2, ENPP2, EOMES, FASLG, FGL2, GATA3, GBP2, GBP3, GBP5, GBP6, GZMB, HERC6, ICAM1, IFI16, IFI30, IFI35, IFIT1, IFIT1B, IFIT2, IFIT3, IFITM3, IFNG, IL18R1, IL2, IL21, IL23A, IL2RA, IL7, IRF1, IRF5, IRF7, ISG15, JUNB, KCTD11, KLF5, LDHA, LIF, LTBR, MCL1, MXI1, MYC, NAMPT, NEURL3, NFKBIZ, NOTCH1, OAS1, OAS2, OASL, PDGFB, PDK1, PIM1, PMAIP1, PRDM1, PRF1, PROCR, PSMB8, PSMB9, RAB27A, RORC, RSAD2, SGK1, SLAMF1, SLFN12L, SLFN5, SMAD7, SOCS1, SOCS2, SOCS3, SOD2, SP110, SREBF1, STAT1, STAT2, STAT3, TAP1, TBX21, TLR3, TNFSF10, USP18, XAF1, ZFP36
